Paper: PMC12030508
Source: Rummagene, which extracts columns of genes from supplementary tables. Genes are given as human symbols even where the study used another organism, and not in the table's order.

Column: pharmaceuticals-18-00508.nxml-Table_3-Hub_Genes
Genes (15): AKT1 ALB AR CYP19A1 CYP1A1 EGFR ESR1 HSP90AB1 MAPK1 MMP9 NR3C1 PTGS2 SRC STAT3 TLR4
